Gene lists read by software from the paper's tables and supplementary files (Rummagene). Names were converted to human gene symbols, whatever the organism studied; row order is not kept.

Genes (6): MDC1, MSH3, MSH5, RAD50, RNF4, SPO11
Column: aax2659_Table_S4.xlsx-Table_S4-ENSEMBL_ID; aax2659_Table_S4.xlsx-Table_S4-DNA_repair_associated_genes
Caption: Table S4

Paper: PMC6994209
